Paper: PMC10063822 (part 1 of 3)
Source: Rummagene, which extracts columns of genes from supplementary tables. Genes are given as human symbols even where the study used another organism, and not in the table's order.

Column: Table4.xlsx-sheet1-Table_S4_Common_up_and_down-regulated_DEGs_across_ten_cancer_cell_lines_with_CR_treatment
Caption: Click here for additional data file
Genes (202): ABHD4, ABHD8, ACSF3, ADA, AHCY, AIFM2, AIP, AK1, AKAP8L, ALDOC, ALG1, ANGPTL4, APC2, ARAP1, ARHGEF1, ASMTL, ASPHD1, ATG2A, ATG4D, ATG9A, ATP6AP1, B4GALNT1, BCAP31, BCKDK, BIN1, BLVRB, BSG, CCM2, CERCAM, CERS5, CHPF2, CIAO3, COQ8B, CPTP, CTSD, CUEDC2, CYP1A1, DCTN1, DDRGK1, DHCR7, DIRAS1, DOCK6, DOK1, ECHS1, ECSIT, EDC3, EEF1A2, EEF2, EEFSEC, EHD2, EIF2B4, EIF3F, EIF3G, ELF4, EPHX1, EPN1, ERGIC3, EXOC3, EXOC7, FAH, FAM234A, FKBP8, FLNB, FLYWCH1, G6PD, GDF15, GMIP, GPRIN1, GRAMD1A, GRINA, HLA-E, HMOX1, HPCAL1, HS1BP3, HSF1, HTRA2, IGSF8, IKBKG, ILRUN, INPPL1, IRF5, ITGA5, ITPKC, JAGN1, JUND, KCNAB2, KIF3C, KLHDC3, KLHL21, LEMD2, LIMK1, LMTK3, LRSAM1, MAD1L1, MAMSTR, MAP2K2, MAPRE3, MARCHF9, MED16, MFSD12, MIER2, MMP17, MOB3A, MPDU1, MRPL10, MVD, MVP, NATD1, NCLN, NECAB3, NFKBIL1, NHERF2, NHP2, NLE1, NOP53, NQO2, NR1H2, NSMF, NUCB1, OSGIN1, OTUB2, OTUD5, P4HA2, PALM, PANX2, PDLIM7, PELI3, PELP1, PEX16, PEX6, PGD, PGLS, PIK3CD, PINK1, PLD3, PLEKHF1, PLIN3, PNPLA6, POLL, PRICKLE3, PRKD2, PSPN, PTOV1, QPCTL, QSOX1, RAB4B, RAP1GAP, RELL2, RIN1, RPAP1, RPL13, RPL18, RPL18A, RPL8, RPS5, RPUSD3, RXRB, SACK1G, SBF1, SELENOO, SH2B2, SLC16A3, SLC35E4, SLC43A2, SND1, SNX33, SNX8, SQSTM1, SRXN1, ST3GAL4, STXBP2, STYXL1, SYMPK, TALDO1, TICAM1, TIMP1, TKT, TLN1, TMED1, TNFRSF1A, TNFSF9, TNIP1, TOM1, TRPM4, TSKU, TTLL4, UBTD1, UBXN6, UNC45A, VAT1, VEGFB, VPS51, VRK3, WASF2, WBP2, WDR81, WNT7B, ZDHHC24, ZER1, ZMAT5, ZNF672, ZSWIM4

Column: Table4.xlsx-sheet1-Unnamed_1
Caption: Click here for additional data file
Genes (115): AGAP6, ANLN, ARGLU1, ARHGAP11A, ATAD2, BORA, BUB1B, C2CD5, CCAR1, CCDC34, CCDC66, CCDC77, CCNL2, CCNT2, CDCA2, CDK1, CDKN3, CENPK, CEP192, CEP43, CEP55, CEP78, CIP2A, CIPC, CKAP2, CKAP2L, CLK1, COQ2, CSAD, DEK, DEPDC1, DEPDC1B, DIAPH3, DLGAP5, ECT2, EPM2AIP1, ESCO2, FAM111A, FAM111B, FBXO5, FSAF1, GEN1, GORAB, GPSM2, HMGB1, HMGB2, ID2, ING3, ITGB3BP, KIF11, KIF18B, KIF23, KNL1, KNTC1, LARP7, LCLAT1, LIN9, LRRC37A2, LSM3, LSM8, LUC7L3, MAGOHB, MANEA, MED7, MIS18BP1, MND1, MRPL1, MYBL1, N4BP2L2, NCAPG, NDC80, NEIL3, NEK2, NOP58, NUSAP1, PARPBP, PAXBP1, PBK, PEG10, PLK4, POGLUT1, PPWD1, PRP4K, PTBP2, RAD51AP1, RAD54B, RBM39, RPGR, RSRP1, SASS6, SAXO6, SELENOT, SGO1, SKA1, SKA2, SLF1, SMC4, SRSF10, SRSF6, STIL, TAF1D, THOC1, TIA1, TOP2A, TRA2A, TRAPPC2, TRIM59, TTK, WDHD1, ZCCHC10, ZDHHC17, ZGRF1, ZNF92, ZNG1B, ZWILCH

Column: Table3.xlsx-sheet_1-Unnamed_2
Caption: Click here for additional data file
Genes (2192): A4GALT, AAGAB, AAMP, AAR2, AARS1, AATF, ABCB6, ABCB8, ABCC1, ABCC2, ABCC3, ABCD1, ABCF1, ABCF2, ABCF3, ABHD15, ABHD17A, ABHD3, ABHD4, ABHD6, ABHD8, ABTB1, ABTB3, ACACA, ACAT2, ACE, ACHE, ACIN1, ACLY, ACO1, ACO2, ACOT7, ACOT8, ACOX1, ACOX3, ACSF3, ACSL1, ACSS2, ACTB, ACTG1, ACTN1, ACTN4, ACTR1A, ACVR1, ADA, ADAM21, ADAP2, ADAT3, ADCY6, ADD1, ADI1, ADIPOR2, ADRB1, ADRM1, AFAP1L1, AGFG2, AHCY, AHDC1, AHRR, AHSA1, AIFM2, AIP, AK1, AKAP8L, AKR1B1, AKR1B10, AKR1C3, AKT1S1, ALAS1, ALDH1A3, ALDH2, ALDH3A2, ALDH4A1, ALDH9A1, ALDOA, ALDOC, ALG1, ALG3, ALKBH1, ALKBH4, ALKBH5, ALKBH6, ALKBH7, ALOXE3, ALS2, ALS2CL, ALYREF, AMFR, AMOTL2, AMPD2, AMPD3, ANGEL1, ANGPTL4, ANKRD33B, ANKRD37, ANKRD39, ANKRD52, ANKS6, ANKZF1, ANO10, ANXA11, ANXA5, ANXA7, AP1B1, AP1G1, AP1M1, AP2A1, AP2A2, AP2B1, AP5B1, AP5Z1, APC2, APLP1, APOL2, APTX, ARAF, ARAP1, AREL1, ARF1, ARFGAP1, ARFIP2, ARG2, ARHGAP17, ARHGAP31, ARHGEF1, ARHGEF16, ARHGEF18, ARHGEF19, ARHGEF35, ARHGEF40, ARHGEF5, ARID3B, ARID5A, ARK2C, ARL4C, ARL4D, ARL8A, ARMC5, ARMH4, ARPC1A, ARPC1B, ARPC4, ARTN, ASB13, ASCC2, ASL, ASMTL, ASNS, ASPH, ASPHD1, ATAD3A, ATAD3B, ATF4, ATG2A, ATG4B, ATG4D, ATG7, ATG9A, ATIC, ATOSB, ATP10D, ATP13A1, ATP5MC1, ATP6AP1, ATP6V0A1, ATP6V0B, ATP6V0C, ATP6V0D1, ATP6V0E1, ATP6V1E1, ATP6V1H, ATPAF2, ATXN7L3, AURKAIP1, AVEN, AVPI1, B3GALT6, B3GAT3, B3GNT3, B3GNT4, B3GNT7, B4GALNT1, B4GALT5, B4GAT1, BABAM1, BABAM2, BACH2, BAG3, BAG6, BAHD1, BAIAP2, BAK1, BANP, BAP1, BATF2, BAX, BAZ2A, BCAP31, BCAR1, BCAR3, BCAT2, BCKDK, BCL9, BCORL1, BDH1, BET1L, BHLHE40, BICDL1, BICRA, BIN1, BIN3, BLOC1S4, BLTP2, BLVRA, BLVRB, BMP1, BMP7, BOC, BOP1, BORCS6, BRD2, BRF1, BRF2, BRI3, BRMS1, BRSK2, BSDC1, BSG, BSPRY, BUD23, BYSL, C11orf68, C11orf86, C12orf43, C14orf119, C16orf46, C19orf12, C19orf33, C19orf47, C19orf53, C1orf116, C8orf33, CA2, CA8, CAB39L, CACTIN, CALR, CAMK1, CAMK2G, CAMSAP3, CAMTA2, CANT1, CAP1, CAPN2, CAPN5, CAPZB, CARM1, CARMIL2, CARS1, CASP9, CASTOR2, CASZ1, CAVIN1, CBFA2T3, CBR3, CBX8, CC2D1A, CC2D1B, CCAR2, CCDC107, CCDC117, CCDC124, CCDC127, CCDC22, CCDC61, CCDC71, CCDC85B, CCDC86, CCDC87, CCDC9, CCM2, CCN1, CCN2, CCND3, CCNE1, CCNO, CCT3, CCT4, CCT5, CCT7, CD276, CD2BP2, CD40, CD72, CD99L2, CDAN1, CDC34, CDC37, CDC42EP2, CDCP1, CDK11B, CDK2AP2, CDK5R2, CDK9, CDKN1A, CDKN1C, CDR2L, CDX2, CEBPA, CEBPB, CEBPD, CEP104, CEP85, CERCAM, CERS4, CERS5, CFAP157, CFL1, CFL2, CHAC1, CHAF1B, CHCHD6, CHERP, CHID1, CHKA, CHMP7, CHPF2, CHRM4, CHRNA7, CHRNB1, CHST1, CHST11, CHSY3, CIAO3, CIAPIN1, CIC, CILP2, CIMIP2B, CINP, CLCF1, CLCN6, CLCN7, CLDN23, CLDN3, CLDN4, CLEC11A, CLEC16A, CLIP2, CLK3, CLN8, CLP1, CLPB, CLPP, CLPTM1, CLTA, CLTB, CLTC, CLTCL1, CLU, CLUH, CMIP, CMTM8, CNDP2, CNGA1, CNKSR1, CNNM2, CNOT12, CNOT4, CNP, CNPPD1, COASY, COBL, COG1, COL4A1, COLGALT1, COPA, COPE, COPG1, COPS7B, COQ8B, CORO1B, CORO1C, CORO2B, COTL1, COX10, CPA4, CPEB2, CPNE1, CPPED1, CPT1A, CPTP, CR2, CREB3, CRTC2, CRYBG2, CSNK1D, CSNK2A1, CSRNP1, CSTF3, CTC1, CTDNEP1, CTDP1, CTH, CTIF, CTNNA1, CTNNBL1, CTNS, CTSD, CTSL, CTU1, CUEDC2, CUL7, CXCL16, CXXC1, CYB561D2, CYBRD1, CYC1, CYFIP1, CYP1A1, CYP2S1, CYP4F11, CYP4F3, CYP51A1, DACT3, DAG1, DAGLB, DAPK1, DAPK3, DAXX, DAZAP2, DBN1, DBNDD1, DBNL, DCAF15, DCP1A, DCPS, DCTN1, DCTN2, DCXR, DDB1, DDIT4, DDRGK1, DDX23, DDX24, DDX27, DDX41, DDX49, DDX54, DDX56, DEAF1, DEDD, DEDD2, DEGS1, DENND1A, DENND3, DEPDC5, DESI1, DEXI, DFFA, DGCR2, DGCR8, DGKD, DGKG, DHCR24, DHCR7, DHDDS, DHDH, DHRS13, DHX16, DHX30, DHX34, DHX37, DHX38, DHX8, DIAPH1, DIP2C, DIPK1A, DIRAS1, DIS3L2, DISP1, DLL1, DLL4, DMAC2, DNAI1, DNAJB1, DNAJB12, DNAJB4, DNAJB5, DNAJB6, DNAJC11, DNAJC14, DNASE1L1, DNM2, DOC2B, DOCK6, DOHH, DOK1, DOK4, DOLK, DOLPP1, DOT1L, DPF1, DPF2, DPM2, DPP3, DPP9, DPYSL3, DPYSL4, DRAP1, DRG2, DTX2, DUS2, DUS3L, DUSP1, DUSP10, DUSP14, DUSP3, DUSP5, DUSP9, DYNC1H1, DYNLRB1, E2F4, E4F1, EARS2, EBP, ECE2, ECHDC3, ECHS1, ECI2, ECM1, ECSIT, EDC3, EDEM2, EEF1A2, EEF1D, EEF2, EEFSEC, EFHD2, EFNA3, EFNA4, EFTUD2, EGLN3, EHD1, EHD2, EHD4, EHMT2, EI24, EID3, EIF2B2, EIF2B4, EIF3B, EIF3C, EIF3CL, EIF3F, EIF3G, EIF3I, EIF3L, EIF4A3, EIF4E2, EIF4G1, EIF4H, EIF5A, ELAC2, ELAVL1, ELF4, ELK1, ELL, ELMO2, ELMOD1, ELOVL1, ELOVL6, EMC1, EMG1, EML2, ENO1, ENO2, ENTPD7, ENTREP1, ENTREP3, EPAS1, EPB41L1, EPDR1, EPHA1, EPHA2, EPHB2, EPHB3, EPHX1, EPN1, EPS15L1, EPS8L1, ERAL1, ERFL, ERG28, ERGIC3, ESRP2, ESS2, ETFDH, ETNK2, ETS1, ETV2, EVI5L, EXOC3, EXOC7, EXT1, EXTL3, EYA3, EZR, F2RL2, FA2H, FAAP100, FADS1, FADS3, FAF2, FAH, FAHD1, FAM114A1, FAM117A, FAM124A, FAM131A, FAM20C, FAM219A, FAM234A, FAM3A, FAM53B, FANCE, FARSA, FARSB, FASN, FASTKD4, FBH1, FBRS, FBXL12, FBXL18, FBXL19, FBXO27, FBXO31, FBXO46, FBXO6, FCGBP, FDFT1, FDPS, FDXACB1, FECH, FGFBP1, FGFR4, FGFRL1, FHIP1A, FHIP1B, FHOD1, FIZ1, FKBP15, FKBP4, FKBP8, FLII, FLNA, FLNB, FLNC, FLYWCH1, FN3K, FNBP1, FOSL1, FOSL2, FOXA1, FOXK2, FOXO6, FPGS, FRS3, FRZB, FSCN1, FSCN2, FSTL3, FTH1, FTL, FTSJ3, FURIN, FXR2, FZD7, G6PD, GAB2, GABARAP, GABARAPL1, GABRQ, GAK, GALNT10, GALNT14, GALNT2, GALNT5, GAPDH, GAREM1, GAREM2, GARIN5A, GARS1, GATA3, GATB, GBA2, GBF1, GCDH, GCLC, GCLM, GCN1, GCNT4, GCOM1, GDA, GDE1, GDF15, GDI1, GEMIN4, GEMIN8, GET3, GFPT2, GGA3, GGT1, GID4, GIT1, GIT2, GJB3, GJB4, GJB5, GLA, GLE1, GLI4, GLMP, GLUL, GMEB2, GMIP, GMPR, GNA11, GNA12, GNAL, GNB1L, GNE, GNPDA1, GOLGA2, GOT2, GPANK1, GPAT2, GPAT3, GPATCH3, GPC1, GPI, GPKOW, GPR137B, GPR157, GPR3, GPR39, GPRC5A, GPRC5B, GPRIN1, GPS1, GRAMD1A, GRAMD1B, GRAMD2A, GRB7, GRID1, GRIN2D, GRINA, GRK2, GRK6, GRM8, GRWD1, GSK3A, GSR, GSTP1, GTF2F1, GTF3C1, GTF3C2, GTF3C5, GTPBP1, GTPBP6, GUCA1B, GUCD1, GYS1, HADHA, HARS1, HAS3, HBE1, HBEGF, HCFC1, HCN2, HCN4, HDAC5, HDGFL2, HDHD3, HDLBP, HECTD3, HECW1, HEG1, HGS, HHEX, HIF1AN, HINFP, HIP1, HIP1R, HIPK4, HK1, HK2, HLA-E, HLX, HM13, HMCES, HMGA1, HMGCR, HMGCS1, HMGXB3, HMOX1, HMOX2, HNF1B, HOXC5, HPCAL1, HPD, HPS6, HRAS, HRG, HS1BP3, HSD17B7, HSF1, HSP90AB1, HSPA12A, HSPA1B, HSPA8, HSPB1, HSPB8, HSPBP1, HSPD1, HTATIP2, HTRA2, HVCN1, HYAL1, HYI, ICAM5, ICMT, IDH3B, IDH3G, IDI1, IER3, IER5, IFITM10, IFITM3, IFNLR1, IFRD2, IGHMBP2, IGSF3, IGSF8, IGSF9B, IK, IKBKG, IL10RA, IL10RB, IL12A, IL15RA, IL17RC, IL1R1, IL21R, IL27RA, IL31RA, IL4R, IL6R, ILK, ILRUN, IMPDH1, INAVA, INO80C, INPP5A, INPPL1, INSIG1, INSL3, INTS1, INTS4, INTS5, IP6K1, IPO13, IPPK, IQCN, IQSEC2, IRF2, IRF2BP1, IRF5, IRF6, IRS2, IRX3, ISL2, ISY1, ITGA5, ITGAX, ITPK1, ITPKA, ITPKC, JAGN1, JARID2, JMJD6, JUNB, JUND, JUP, KANK1, KARS1, KAT5, KAT7, KAT8, KATNIP, KBTBD4, KCNAB2, KCND3, KCNF1, KCNH2, KCNJ12, KCNK3, KCNN1, KCTD10, KCTD11, KCTD13, KCTD14, KCTD21, KCTD5, KDELR1, KDF1, KDM2A, KDM4B, KDM5C, KEAP1, KHDC4, KIAA0319, KIAA0513, KIAA0930, KIAA1191, KIAA1217, KIAA2013, KIF3C, KIFC3, KLC2, KLC3, KLF15, KLF16, KLHDC3, KLHL21, KLHL26, KREMEN1, KRT16, KRT18, KRT19, KRT8, KRTAP2-3, KRTCAP3, KYAT1, L1CAM, L3MBTL2, LAMA4, LAMB3, LAMC1, LAMC2, LAMTOR1, LARGE1, LARGE2, LARS2, LAS1L, LASP1, LATS2, LDHA, LDHD, LDLR, LDLRAP1, LEMD2, LENG1, LENG8, LETM1, LGR4, LIG3, LIMK1, LIN37, LIN52, LINGO1, LIPG, LIPH, LMAN2, LMBR1L, LMCD1, LMNA, LMTK3, LOC102724159, LPAR2, LPAR5, LPCAT3, LPIN1, LRCH4, LRFN1, LRFN3, LRFN4, LRP10, LRP5, LRP8, LRRC3, LRRC41, LRRC42, LRRC47, LRRC59, LRRC8A, LRRC8E, LRRN2, LRSAM1, LSG1, LSS, LTBR, LURAP1L, LY9, LYN, LYPD3, LYPLA2, LYSMD1, LZTR1, M1AP, MACO1, MAD1L1, MADD, MAEA, MAFF, MAFG, MAFK, MAGEB2, MAGED1, MAGED2, MAGEE1, MAGIX, MAMSTR, MAN2B1, MAP1S, MAP2, MAP2K1, MAP2K2, MAP2K3, MAP2K7, MAP3K11, MAP3K3, MAP3K6, MAP3K9, MAP4, MAP4K2, MAP6D1, MAP7D1, MAPK7, MAPK8IP1, MAPK8IP2, MAPKAP1, MAPKAPK2, MAPKAPK3, MAPKBP1, MAPRE1, MAPRE3, MAPT, MARCHF9, MARK2, MARK4, MAST1, MAST2, MAST3, MBD3, MBOAT7, MCAT, MCM3AP, MCM5, MCRS1, MDH2, ME1, MEAF6, MEAK7, MED15, MED16, MED18, MED19, MED24, MED27, MED8, MEF2D, MEGF11, MEN1, MEPCE, METRNL, METTL13, METTL2A, MFAP1, MFSD12, MGAM, MGAT1, MGAT4B, MGAT5, MGLL, MGST1, MICA, MICB, MID2, MIDN, MIEF2, MIER2, MIIP, MINK1, MISP, MISP3, MKRN1, MLX, MLYCD, MMP15, MMP17, MMP24OS, MNT, MOB3A, MOCS1, MOGS, MON1A, MORC2, MPDU1, MPI, MPP1, MPST, MPV17L2, MPZL1, MRGBP, MRM3, MRPL10, MRPL2, MRPL24, MRPL4, MRPL44, MRPL45, MRPL52, MRPL55, MRPL9, MRPS12, MRPS18A, MRPS2, MRPS27, MRPS6, MRTFA, MSANTD3, MSI1, MSMO1, MSN, MSRB1, MSX1, MSX2, MTARC1, MTCH2, MTF1, MTFR1L, MTG2, MTMR14, MTOR, MTX1, MUC3A, MUL1, MVB12A, MVD, MVK, MVP, MXD1, MYADM, MYBBP1A, MYDGF, MYEOV, MYH14, MYH9, MYO1C, MYO1E, MYO9B, MYOF, MYORG, MYPN, MYPOP, NAA80, NACC1, NAGS, NALF2, NAT10, NATD1, NAV3, NBAS, NCEH1, NCKAP5L, NCLN, NCOA4, NDRG1, NDST1, NDUFAF1, NDUFAF3, NDUFS7, NDUFV3, NECAB3, NECTIN2, NELFA, NELFB, NELFCD, NEU1, NEURL1, NFATC1, NFKB2, NFKBIB, NFKBIL1, NFS1, NGFR, NHERF1, NHERF2, NHP2, NHSL3, NIBAN2, NINJ1, NKD1, NKD2, NKIRAS2, NKX2-8, NKX3-1, NKX6-1, NLE1, NLRP2, NME1-NME2, NMT1, NOB1, NOC2L, NOC4L, NOCT, NOLC1, NOMO1, NOMO3, NOP14, NOP2, NOP53, NOSIP, NPAS2, NPC1, NPEPPS, NPLOC4, NPRL3, NPW, NQO1, NQO2, NR1H2, NR1H3, NR4A1, NRBP1, NRDE2, NRG1, NSDHL, NSFL1C, NSMCE1, NSMCE3, NSMF, NSUN4, NT5DC2, NUAK2, NUCB1, NUDC, NUDCD3, NUMBL, NUP188, NUP214, NUP93, NXF1, NXPE3, NYAP1, OAF, OAZ1, OGDH, OGFR, OPA3, OR51B2, OR51B4, ORC1, OSBP2, OSBPL10, OSBPL5, OSBPL9, OSER1, OSGIN1, OSMR, OSR1, OTUB1, OTUB2, OTUD5, OVOL1, P2RX5, P3H1, P3H2, P4HA2, P4HB, PA2G4, PAAF1, PABPC4, PACC1, PACS1, PACSIN3, PAF1, PAK4, PALM, PANK4, PANX2, PAOX, PAPSS2, PAQR5, PARP1, PARS2, PARVB, PC, PCBP1, PCBP3, PCED1B, PCIF1, PCOLCE2, PCSK9, PCYT1A, PCYT2, PDCD11, PDCD2L, PDCD6IP, PDK3, PDLIM1, PDLIM7, PDP2, PDXP, PEDS1, PELI3, PELO, PELP1, PER1, PERM1, PES1, PEX14, PEX16, PEX26, PEX6, PFAS, PFDN1, PFKFB4, PFKL, PFKM, PFKP, PFN2, PGAM1, PGD, PGF, PGLS, PGM1, PGPEP1, PHB1, PHETA1, PHF1, PHF13, PHF24, PHF8, PHGDH, PHKA1, PHLDA2, PHLDA3, PHLDB3, PHOSPHO1, PHRF1, PI4K2A, PI4KB, PIAS3, PIAS4, PICK1, PIGT, PIGU, PIK3CD, PIM1, PIM2, PIM3, PINK1, PIP4K2C, PIP4P1, PIP5K1C, PIR, PISD, PITRM1, PITX3, PJA1, PKM, PLA2G15, PLAT, PLAUR, PLCG2, PLCXD1, PLD2, PLD3, PLEC, PLEKHF1, PLEKHG6, PLEKHM1, PLEKHM2, PLEKHN1, PLEKHO1, PLIN2, PLIN3, PLK3, PLOD1, PLPBP, PLPPR2, PLXND1, PML, PMP22, PMPCA, PNKP, PNPLA2, PNPLA3, PNPLA5, PNPLA6, PNRC1, POFUT2, POLD1, POLD4, POLDIP3, POLG, POLL, POLR1E, POLR3A, POLR3D, POLR3E, POLRMT, POMGNT1, POMGNT2, POP1, POP4, POR, PORCN, POTEE, PPARA, PPARD, PPARG, PPIA, PPIB, PPIF, PPM1K, PPME1, PPP1R11, PPP1R13L, PPP1R26, PPP1R7, PPP2R1A, PPP2R1B, PPP2R2C, PPP2R5B, PPP2R5D, PPP6C, PPP6R1, PPRC1, PRAG1, PRCC, PRDM1, PRDM10, PRDX1, PRDX6, PREB, PREX1, PRICKLE3, PRKACA, PRKCD, PRKCZ, PRKD2, PRKG1, PRMT2IP, PRMT5, PROSER2, PRPF31, PRPF4, PRPF6, PRPF8, PRR13, PRR15, PRR19, PRR5, PRRC2A, PRSS22, PRSS8, PSAP, PSENEN, PSMA1, PSMB2, PSMB3, PSMB4, PSMB5, PSMB6, PSMB7, PSMC1, PSMC3, PSMC4, PSMC5, PSMD1, PSMD11, PSMD13, PSMD2, PSMD3, PSMD4, PSMD7, PSMD8, PSME4, PSPN, PTBP1, PTCD1, PTCH1, PTDSS2, PTGES2, PTGES3, PTGR1, PTOV1, PTPN23, PTPN6, PTPRH, PTPRJ, PTPRU, PUDP, PUF60, PUSL1, PVR, PWP2, PWWP2B, PXDC1, PXN, PYY, QPCTL, QRICH1, QSOX1, R3HCC1, RAB11FIP4, RAB11FIP5, RAB1B, RAB20, RAB25, RAB35, RAB3A, RAB40C, RAB4B, RAB5B, RAB5C, RAB7A, RABGGTA, RABL6, RAC1, RAC2, RAET1G, RANBP10, RANBP3, RAP1GAP, RASA3, RASD2, RASGEF1A, RASSF5, RASSF7, RAVER1, RBM14, RBM19, RBM20, RBM42, RBPMS2, RCC1L, RCE1, RDH11, REEP1, RELA, RELB, RELL2, RETREG2, RETREG3, REXO1, RFLNB, RFNG, RFX1, RGCC, RGMA, RGP1, RGS10, RGS20, RGS9, RHBDD2, RHBDF2, RHBDL3, RHOC, RHOD, RHOF, RHOG, RHPN2, RIC8A, RILPL1, RIMKLA, RIN1, RIPK4, RIPOR1, RITA1, RMC1, RNASEH2A, RNASEL, RNF10, RNF122, RNF123, RNF213, RNF214, RNF216, RNF223, RNF24, RNF40, RNF8, RNH1, ROR2, RPAP1, RPL13, RPL13A, RPL18, RPL18A, RPL23A, RPL28, RPL7A, RPL8, RPN1, RPS15, RPS2, RPS5, RPS6KA1, RPS6KA4, RPS6KB2, RPTOR, RPUSD3, RRAD, RRAGA, RRP1, RRP12, RRP1B, RRP36, RRP9, RTCB, RTKN, RTL8C, RTN4R, RTN4RL1, RTN4RL2, RUBCN, RUNDC1, RUSC2, RUVBL2, RXRB, S100A11, S100A16, S1PR5, SACK1G, SACK1H, SAFB, SAMD4B, SAP130, SAP30BP, SARS1, SARS2, SART1, SBF1, SBNO2, SC5D, SCAF1, SCAMP2, SCAMP3, SCAND1, SCAP, SCARB1, SCARF2, SCD, SCYL1, SDC1, SDC4, SDCBP2, SDF2, SDF2L1, SDHA, SDHB, SEC13, SEC14L2, SEC14L4, SEC16A, SEC24C, SEC24D, SEC31A, SEC61A2, SELENOI, SELENOM, SELENOO, SEMA3F, SEMA4B, SEMA4F, SEMA4G, SEMA7A, SENP3, SEPTIN9, SERGEF, SERINC2, SERPINB5, SERPINE1, SETDB1, SF1, SF3A1, SF3A3, SF3B2, SF3B3, SF3B4, SFN, SFSWAP, SFXN5, SGF29, SGK2, SGSH, SGSM3, SH2B1, SH2B2, SH2D3A, SH2D3C, SH2D5, SH3BGRL3, SH3BP5L, SH3GL1, SH3PXD2B, SHANK3, SHC1, SHISA4, SHPK, SHROOM1, SIN3A, SIPA1, SIPA1L3, SIRPA, SIRT4, SIRT6, SIRT7, SKIC2, SKP1, SLC12A4, SLC16A13, SLC16A3, SLC17A5, SLC1A5, SLC20A2, SLC22A17, SLC22A23, SLC25A1, SLC25A22, SLC25A3, SLC25A33, SLC25A6, SLC26A6, SLC27A4, SLC29A3, SLC2A12, SLC2A4, SLC2A6, SLC30A3, SLC35A4, SLC35E1, SLC35E4, SLC35F3, SLC36A1, SLC38A12, SLC38A7, SLC39A3, SLC39A7, SLC41A1, SLC43A2, SLC44A2, SLC45A3, SLC45A4, SLC46A3, SLC47A1, SLC48A1, SLC52A2, SLC5A11, SLC61A1, SLC66A1, SLC67A1, SLC6A17, SLC6A6, SLC75A1, SLC7A8, SLCO2B1, SLCO3A1, SLX4, SMAP2, SMARCA4, SMARCAL1, SMG8, SMIM10L2B, SMIM29, SMO, SMPD1, SMTN, SMTNL2, SMURF1, SMYD5, SNAI1, SNAI3, SNAP47, SNAPC2, SND1, SNIP1, SNPH, SNRNP70, SNW1, SNX29, SNX33, SNX8, SOCS1, SOD1, SORD, SOWAHB, SOX18, SOX8, SP6, SPATA2, SPATA2L, SPECC1, SPG21, SPG7, SPHK1, SPHK2, SPP1, SPRYD3, SPSB1, SPTBN2, SQLE, SQOR, SQSTM1, SRC, SREBF2, SRF, SRP68, SRPRA, SRRT, SRSF4, SRXN1, SSU72, ST13, ST14, ST3GAL1, ST3GAL2, ST3GAL4, ST6GALNAC4, STAM, STARD3, STARD4, STBD1, STIMATE, STIP1, STK10, STK32C, STK40, STON2, STOX2, STPG1, STRADB, STRIP1, STRN4, STX11, STX12, STX3, STX4, STX5, STXBP1, STXBP2, STYXL1, SUGCT, SUGP1, SULF2, SUOX, SUPT5H, SUPT6H, SURF4, SUSD3, SYMPK, SYNE4, SYNGR2, SYS1, SYT17, SZRD1, TAB1, TACC2, TACSTD2, TAF6L, TALDO1, TANGO2, TBC1D10A, TBC1D10B, TBC1D16, TBC1D17, TBC1D2, TBC1D25, TBKBP1, TBL2, TBL3, TBXA2R, TCOF1, TCP1, TDRKH, TECPR1, TENT5B, TEPSIN, TERF2IP, TESK1, TEX19, TFAP2A, TFAP2C, TFCP2L1, TFEB, TFIP11, TFRC, TGFB1, TGFBR3, THAP3, THAP4, THBS1, THEMIS2, THOC5, THSD7A, TICAM1, TIMM22, TIMM50, TIMP1, TIMP2, TINF2, TIPARP, TJAP1, TKT, TLN1, TLR6, TLX3, TM9SF4, TMBIM1, TMC7, TMCC2, TMCC3, TMED1, TMED9, TMEM102, TMEM11, TMEM115, TMEM120A, TMEM127, TMEM151A, TMEM158, TMEM161A, TMEM169, TMEM177, TMEM183A, TMEM186, TMEM200B, TMEM221, TMEM255B, TMEM37, TMEM38A, TMEM40, TMEM53, TMEM63B, TMEM8B, TMEM92, TMUB2, TNFAIP1, TNFRSF10A, TNFRSF1A, TNFRSF21, TNFSF9, TNIP1, TOLLIP, TOM1, TOMM34, TOMM40, TOR1B, TOR4A, TOX4, TP53INP2, TPD52L2, TPGS1, TPI1, TPM2, TPM3, TPM4, TPPP, TPRA1, TPRN, TPST1, TPST2, TRABD, TRADD, TRAF4, TRAF7, TRAFD1, TRAP1, TRAPPC5, TREX1, TRIM11, TRIM16, TRIM21, TRIM25, TRIM27, TRIM28, TRIM3, TRIM41, TRIM54, TRIM62, TRIM72, TRIM9, TRIP10, TRIR, TRMT1, TRMT2A, TRPC4AP, TRPM4, TRRAP, TSC22D4, TSEN34, TSKU, TSPAN9, TSPYL2, TSR1, TSSC4, TTC38, TTC39A, TTC4, TTC5, TTC9, TTI2, TTLL12, TTLL4, TUBA1A, TUBA1C, TUBA4A, TUBB, TUBB2A, TUBB2B, TUBB4A, TUBB4B, TUBB6, TUBG1, TUBGCP2, TUFM, TUFT1, TULP3, TUSC3, TUT1, TWNK, TXNRD1, TXNRD2, TYRO3, U2AF2, UBA1, UBAP1, UBAP2L, UBC, UBE2O, UBE4B, UBFD1, UBL4A, UBL7, UBOX5, UBR4, UBTD1, UBXN6, UFD1, UGCG, ULBP2, ULK1, UNC119, UNC45A, UNG, UNKL, UQCC1, URGCP, URM1, USB1, USP19, USP35, USP39, USP4, USP5, UXS1, VAC14, VARS1, VASN, VASP, VAT1, VCP, VDAC1, VDAC2, VEGFB, VEGFD, VGF, VIPAS39, VIPR1, VMA12, VPS11, VPS16, VPS18, VPS25, VPS26B, VPS33A, VPS37B, VPS51, VPS53, VRK3, VSIR, WARS1, WASF2, WASHC2A, WBP1L, WBP2, WDR1, WDR18, WDR24, WDR25, WDR46, WDR55, WDR59, WDR74, WDR77, WDR81, WDR83OS, WFS1, WHAMM, WIPF3, WIPI1, WNT3A, WNT4, WNT6, WNT7A, WNT7B, WNT9A, WRAP53, WTIP, WWC3, XAB2, XKR8, XPO5, XRCC6, XYLT2, YARS1, YIPF1, YIPF2, YJU2, YRDC, ZBTB17, ZBTB22, ZBTB4, ZBTB40, ZBTB42, ZBTB7A, ZBTB7B, ZC3H18, ZC3H3, ZC3HC1, ZCCHC2, ZCCHC24, ZDHHC14, ZDHHC18, ZDHHC24, ZDHHC9, ZER1, ZFP36, ZFP64, ZFPL1, ZFTRAF1, ZFYVE1, ZFYVE26, ZGPAT, ZMAT5, ZNF143, ZNF174, ZNF185, ZNF205, ZNF212, ZNF282, ZNF296, ZNF335, ZNF341, ZNF346, ZNF385A, ZNF469, ZNF496, ZNF524, ZNF526, ZNF574, ZNF622, ZNF628, ZNF646, ZNF668, ZNF672, ZNF703, ZNF771, ZNF775, ZNF784, ZNF865, ZNFX1, ZP3, ZPR1, ZSCAN5A, ZSWIM1, ZSWIM4, ZSWIM8, ZYX
